Paper: PMC7746227 (part 1 of 2)
Source: Rummagene, which extracts columns of genes from supplementary tables. Genes are given as human symbols even where the study used another organism, and not in the table's order.

Column: MSB-16-e9682-s005.xlsx-LVECt_to_pericytes-Unnamed_1
Caption: Pathway enrichment analysis for all bona‐fide genes (Dataset **EV4**)  Dataset EV4  Click here for additional data file
Genes (16): CALM1, CALM3, CD99, COL18A1, COL4A1, ESAM, FN1, GAS6, JAG1, JAG2, JAM2, LAMB1, LAMB2, PDGFB, SPP1, VWF

Column: MSB-16-e9682-s005.xlsx-pericytes_to_LVECt-Unnamed_1
Caption: Pathway enrichment analysis for all bona‐fide genes (Dataset **EV4**)  Dataset EV4  Click here for additional data file
Genes (30): ADAM9, AGRN, ANGPT2, APOE, CALM1, CALM3, CALR, CCN1, CD99, COL18A1, COL1A1, COL4A1, ESAM, FGF1, FN1, IBSP, JAG1, LAMA2, LAMB1, LAMB2, LAMC3, SEMA5A, SLIT2, SPP1, TGFB1, TGFB3, THBS1, THBS2, TNFSF12, VEGFB

Column: MSB-16-e9682-s009.xlsx-Data-Unnamed_1
Caption: and Hallmark pathways (Fig 5D). Genes of the enriched pathways are listed in Dataset **EV8**  Dataset EV8  Click here for additional data file
Genes (27): ABCG5, AKR1C4, ATP1B3, BACE1, C9, CDH13, DCTN2, FBP1, GGT1, GPAA1, IRS2, KPNA2, LHPP, MRPS12, PPP1CA, PRODH, RDH11, RFC2, RPL10L, SDS, TGM2, THOC3, TUBA1A, UBE2L6, UGT2B17, UPP2, WASF2

Column: MSB-16-e9682-s009.xlsx-Data-Unnamed_2
Caption: and Hallmark pathways (Fig 5D). Genes of the enriched pathways are listed in Dataset **EV8**  Dataset EV8  Click here for additional data file
Genes (28): ABCA1, ACAA1, ADH6, ALDH1A1, ALDOA, ARPC1B, ASS1, ATP6V1D, BAAT, CTNND1, DYNC1LI1, GAPDH, GLDC, GPLD1, GPX3, IER5, MAPK8, MASP2, NME1, NME2, PHF5A, POLR1H, POLR2G, PRKCB, RPLP0, SULT1E1, TPM1, UBE2G1

Column: MSB-16-e9682-s009.xlsx-Data-Unnamed_3
Caption: and Hallmark pathways (Fig 5D). Genes of the enriched pathways are listed in Dataset **EV8**  Dataset EV8  Click here for additional data file
Genes (27): ABCC9, ALDOB, AP2A2, C8B, CETN2, CTNNA1, CYP2C9, DYNC1H1, EPHX1, EZR, GCAT, GOT1, HSD17B6, HSD3B7, NDUFB2, PIGT, PKLR, PLK3, POLR1H, PPIH, RALB, RPL28, SMS, SSB, SUCLG1, UGT2B17, UQCR10

Column: MSB-16-e9682-s009.xlsx-Data-Unnamed_4
Caption: and Hallmark pathways (Fig 5D). Genes of the enriched pathways are listed in Dataset **EV8**  Dataset EV8  Click here for additional data file
Genes (25): ABCB10, ABCB7, ACOX2, ADH6, AGXT2, AKR1C1, BMP2, BUD31, C5, CREB1, DNAL1, ECSIT, EGFR, GMDS, MAPK1, NCBP2, NDUFA10, PGD, PIGM, POLR2G, RPL29, SMS, TPM4, TUBA1C, UGT2B15

Column: MSB-16-e9682-s009.xlsx-Data-Unnamed_5
Caption: and Hallmark pathways (Fig 5D). Genes of the enriched pathways are listed in Dataset **EV8**  Dataset EV8  Click here for additional data file
Genes (27): ABCC6, ADH4, AGMAT, AGXT, ALDOC, ATP6V1F, C4BPB, COX5B, CYP2C9, CYP39A1, DYNC1I2, GUK1, LSM6, MGST3, MYC, NDUFB2, NDUFS3, NUDT15, NUDT2, PIGK, RPS21, SOCS3, TIAM1, TIMM9, TUBA4A, UGT2B15, YES1

Column: MSB-16-e9682-s009.xlsx-Data-Unnamed_6
Caption: and Hallmark pathways (Fig 5D). Genes of the enriched pathways are listed in Dataset **EV8**  Dataset EV8  Click here for additional data file
Genes (26): ABCA10, ACP1, AKR1C2, AKR1D1, AOC1, BCAS2, DCTN2, DCTN6, F11, FMO4, GSTM1, HCCS, HCLS1, LDHA, NDUFA2, NDUFS3, PFKL, PIGO, PIK3R1, POLD4, PTPN14, RIT1, RPL13, SHMT2, UGT2B15, UQCR11

Column: MSB-16-e9682-s009.xlsx-Data-Unnamed_7
Caption: and Hallmark pathways (Fig 5D). Genes of the enriched pathways are listed in Dataset **EV8**  Dataset EV8  Click here for additional data file
Genes (27): ABCA9, ACTN1, ADH1B, ADH4, AKR1B10, AMD1, CLNS1A, COX6B1, CREB3L3, EPS8L2, GSTO1, KRT18, MRPS15, MTOR, MYD88, NDUFA2, NME1, PIGL, POLR2H, PSEN1, RPS19, SARDH, SCP2, SERPINF2, UBA7, UGT2B7, USP39

Column: MSB-16-e9682-s009.xlsx-Data-Unnamed_8
Caption: and Hallmark pathways (Fig 5D). Genes of the enriched pathways are listed in Dataset **EV8**  Dataset EV8  Click here for additional data file
Genes (27): ABCA6, ABHD4, AKR1C2, ARPC4, ATP6V1D, CDKN1A, CTNNB1, DDB2, DYNC2LI1, GFUS, HSD17B4, MCM4, NDUFS2, ODC1, PIGS, PIK3CA, PPA2, PROS1, RDH10, RPL36, SHMT1, SNRNP40, TP53, UGT2A3, UGT2B7, UPP1, UQCRHL

Column: MSB-16-e9682-s009.xlsx-Data-Unnamed_9
Caption: and Hallmark pathways (Fig 5D). Genes of the enriched pathways are listed in Dataset **EV8**  Dataset EV8  Click here for additional data file
Genes (28): ABCA8, ACTN4, ADH1B, APRT, ASL, COX15, CYFIP2, CYP27A1, DCTN5, DGAT2, DUSP3, GAMT, GSS, IKBKB, ITPA, KHK, NCBP2, NDUFA10, NDUFB2, PIGC, RPS10, TCP1, TFPI, TUBB, UGT2A3, UGT2B10, UQCR10, UQCRFS1

Column: MSB-16-e9682-s009.xlsx-Data-Unnamed_10
Caption: and Hallmark pathways (Fig 5D). Genes of the enriched pathways are listed in Dataset **EV8**  Dataset EV8  Click here for additional data file
Genes (28): ABCG2, AQR, ARPC2, CFL1, COX7B, CYP4A11, CYP8B1, DAO, EIF3B, GPX1, GSTA2, HSD11B1, INHBB, INSR, LAP3, LDHA, MAPK1, NCBP2, NDUFS2, NDUFS3, NDUFV2, POLR2H, PRKACA, RPS18, SERPING1, TPI1, UBE2G2, UGT2B7

Column: MSB-16-e9682-s009.xlsx-Data-Unnamed_11
Caption: and Hallmark pathways (Fig 5D). Genes of the enriched pathways are listed in Dataset **EV8**  Dataset EV8  Click here for additional data file
Genes (28): ABCB11, ADH1B, AMACR, ARG1, CFH, CHDH, CLTC, COX7A2, CTTN, DDB2, ERCC4, GGCT, HSD17B8, IRS1, MGST3, NDUFA2, NDUFV2, PARD3, PMM1, PSENEN, RAB5C, RPL30, SART1, SNRPD1, UCK1, UGT2A3, UGT2B10, UQCR10

Column: MSB-16-e9682-s009.xlsx-Data-Unnamed_12
Caption: and Hallmark pathways (Fig 5D). Genes of the enriched pathways are listed in Dataset **EV8**  Dataset EV8  Click here for additional data file
Genes (26): ABCD4, ADH1A, CDK2, COX6A1, CYP1B1, DLD, DYNC1LI2, GSTA2, HDAC3, ITPA, KNG1, LAP3, MRPL35, MRPS18B, MTMR6, NDUFS8, NDUFV2, POLR2I, PUF60, RHOA, RPL27A, SAT1, SLC27A5, SLC2A2, SSX2IP, UGT2B7

Column: MSB-16-e9682-s009.xlsx-Data-Unnamed_13
Caption: and Hallmark pathways (Fig 5D). Genes of the enriched pathways are listed in Dataset **EV8**  Dataset EV8  Click here for additional data file
Genes (25): ABCA5, AK1, AKT1S1, ALDH4A1, ARPC3, ATP6V1F, COX4I1, COX5B, CYP3A43, CYP7B1, DHX8, F12, FMO3, GPX1, IDH2, NDUFS8, NLK, ODC1, PIPOX, POLR3A, RAB11A, RPS16, S100A10, UGT2A3, UGT2B10

Column: MSB-16-e9682-s009.xlsx-Data-Unnamed_14
Caption: and Hallmark pathways (Fig 5D). Genes of the enriched pathways are listed in Dataset **EV8**  Dataset EV8  Click here for additional data file
Genes (25): ABCC2, ADH1A, AMT, ANPEP, C8A, CALR, CCT4, CHP1, CLTC, COX5B, CYP3A43, DYNLL1, NDUFS3, NME4, NUCLEOLIN, POLR2H, PTPRM, PYCR2, RPL7, SNRPD1, TPM3, UGT2B10, UGT2B4, UPP1, UQCR11

Column: MSB-16-e9682-s009.xlsx-Data-Unnamed_15
Caption: and Hallmark pathways (Fig 5D). Genes of the enriched pathways are listed in Dataset **EV8**  Dataset EV8  Click here for additional data file
Genes (24): ABCB4, ADH1A, AOX1, ARPC5L, ATP6V0E1, BHMT, CPB2, CYP1B1, GAMT, GPX2, HCLS1, IER3, LMO7, MKNK1, NDUFA2, NDUFA9, PHB1, POLR2D, PPIL1, RAB5B, RPS3A, UGT1A1, UQCR11, UQCRH

Column: MSB-16-e9682-s009.xlsx-Data-Unnamed_16
Caption: and Hallmark pathways (Fig 5D). Genes of the enriched pathways are listed in Dataset **EV8**  Dataset EV8  Click here for additional data file
Genes (25): ABCD3, CD46, COX15, COX6B1, COX8A, CYP3A43, CYP7B1, DAO, GLYCTK, GNAS, GPX4, MAP3K7, NDUFA9, NDUFS2, PFN1, PNP, RDH12, RPS5, RXRA, TP53, TUBB2A, TXNL4A, UGT2B4, UQCR11, ZMAT2

Column: MSB-16-e9682-s009.xlsx-Data-Unnamed_17
Caption: and Hallmark pathways (Fig 5D). Genes of the enriched pathways are listed in Dataset **EV8**  Dataset EV8  Click here for additional data file
Genes (25): ABCB6, ALDH1B1, AQP3, ARPC5, CDC40, CDK2, CDKN1A, COX6B1, CTH, CYC1, CYP2C8, CYP3A4, DGUOK, GSTZ1, MAP2K3, NDUFA9, NDUFB3, NDUFS2, POLD2, RETSAT, RPL6, SERPIND1, SMAD3, UGT2B4, UQCR10

Column: MSB-16-e9682-s009.xlsx-Data-Unnamed_18
Caption: and Hallmark pathways (Fig 5D). Genes of the enriched pathways are listed in Dataset **EV8**  Dataset EV8  Click here for additional data file
Genes (24): ALDH9A1, ARHGDIB, C2, COX6B1, CYP1A1, CYP2C8, DGAT1, GATM, HBEGF, ISY1, NDUFB3, NDUFV2, POLR1C, POLR2I, PWP1, RPS28, TGFBR2, TUBB4B, TXNDC12, UBE2N, UGT1A1, UQCR10, UQCRHL, UQCRQ

Column: MSB-16-e9682-s009.xlsx-Data-Unnamed_19
Caption: and Hallmark pathways (Fig 5D). Genes of the enriched pathways are listed in Dataset **EV8**  Dataset EV8  Click here for additional data file
Genes (23): ACTB, AK1, AKT1, ATP1A1, CAPN1, CD55, CLTA, CYP2C19, CYP3A43, DCTN1, GNMT, GPI, GSTM3, NDUFB3, NDUFB7, NME4, POLR2E, PRODH2, RPLP0, RPS3, SNRPE, TCF7L2, UGT1A1

Column: MSB-16-e9682-s009.xlsx-Data-Unnamed_20
Caption: and Hallmark pathways (Fig 5D). Genes of the enriched pathways are listed in Dataset **EV8**  Dataset EV8  Click here for additional data file
Genes (22): ACTG1, ACTR3, ALDH7A1, ATP6V0D1, CLTB, CYP2C19, CYP2E1, F2, GSTA1, NDUFB1, NDUFV2, POLR2C, POM121, PRKACB, RPL35, SORBS1, TXNL4A, UGT2B4, UQCRC2, UQCRHL, VAMP8, VBP1

Column: MSB-16-e9682-s009.xlsx-Data-Unnamed_21
Caption: and Hallmark pathways (Fig 5D). Genes of the enriched pathways are listed in Dataset **EV8**  Dataset EV8  Click here for additional data file
Genes (22): AP2S1, CPS1, CYP2C8, CYP2E1, CYP3A4, ETFA, FYN, GSTK1, KLF4, NDUFB7, NELFCD, NFKBIB, POLR2L, PROC, RPL3, SNRNP27, STX4, UQCRB, UQCRFS1, UQCRHL, WASL, XRCC6

Column: MSB-16-e9682-s009.xlsx-Data-Unnamed_22
Caption: and Hallmark pathways (Fig 5D). Genes of the enriched pathways are listed in Dataset **EV8**  Dataset EV8  Click here for additional data file
Genes (21): ARPC3, ATP6V0B, C5AR1, COX7A2L, COX7B, CYP1A2, CYP3A4, FAM162A, GATM, GCLM, NDUFB1, NDUFS8, NELFB, NSF, PPM1G, PRKCA, RPL10A, SNRPD2, TJP1, TXNRD2, UGT1A1

Column: MSB-16-e9682-s009.xlsx-Data-Unnamed_23
Caption: and Hallmark pathways (Fig 5D). Genes of the enriched pathways are listed in Dataset **EV8**  Dataset EV8  Click here for additional data file
Genes (21): C4BPA, COX5A, COX5B, CREBBP, CYP1A2, CYP2C19, DYNLL2, GOT2, GSK3B, IDH1, NDUFB7, NDUFV3, POLR1E, POLR2D, RPS2, SLC25A11, SNRPB, SNRPD2, TP53, UQCRFS1, YWHAZ

Column: MSB-16-e9682-s009.xlsx-Data-Unnamed_24
Caption: and Hallmark pathways (Fig 5D). Genes of the enriched pathways are listed in Dataset **EV8**  Dataset EV8  Click here for additional data file
Genes (20): BAIAP2, C3, COX5B, COX7A2, CYP1A1, CYP3A4, EIF4A3, IDE, MAPK9, MGST1, NDUFB1, PABPC4, PNP, POLR3GL, PPARGC1A, ROCK1, RPS9, SAT2, TPD52L1, UQCRC1

Column: MSB-16-e9682-s009.xlsx-Data-Unnamed_25
Caption: and Hallmark pathways (Fig 5D). Genes of the enriched pathways are listed in Dataset **EV8**  Dataset EV8  Click here for additional data file
Genes (19): ATF1, CCNK, CDA, COX7B, COX7C, CYP1A2, EDF1, F8, GSR, MAOA, NDUFV1, PMPCA, PTPRF, RPLP2, SET, SF3B6, SOD2, UQCRFS1, YWHAQ

Column: MSB-16-e9682-s009.xlsx-Data-Unnamed_26
Caption: and Hallmark pathways (Fig 5D). Genes of the enriched pathways are listed in Dataset **EV8**  Dataset EV8  Click here for additional data file
Genes (18): ALDH2, ARPC1A, COX7B, CYP1A1, ERBB2, GCLC, GSK3B, IDH2, NDUFB10, NT5C3A, POLD2, RPSA, SERPINA5, SF3A1, SLC7A11, TAF10, TNFRSF1A, UQCR11

Column: MSB-16-e9682-s009.xlsx-Data-Unnamed_27
Caption: and Hallmark pathways (Fig 5D). Genes of the enriched pathways are listed in Dataset **EV8**  Dataset EV8  Click here for additional data file
Genes (16): C1QB, COX6A1, CYP26A1, ETFB, GSTM4, MAGOHB, NDUFA9, NDUFV3, P4HA1, POLR2B, PTPN1, RCHY1, RPL21, RUVBL2, SMAD2, SMAD5

Column: MSB-16-e9682-s009.xlsx-Data-Unnamed_28
Caption: and Hallmark pathways (Fig 5D). Genes of the enriched pathways are listed in Dataset **EV8**  Dataset EV8  Click here for additional data file
Genes (15): BTG2, C1R, COX6B1, COX7A2, DHODH, IDH3B, NDUFA1, OTC, PIN1, RAC2, RPL26L1, RRM2B, SF3A1, SF3B4, VPS28

Column: MSB-16-e9682-s009.xlsx-Data-Unnamed_29
Caption: and Hallmark pathways (Fig 5D). Genes of the enriched pathways are listed in Dataset **EV8**  Dataset EV8  Click here for additional data file
Genes (14): ATP6V0E1, CFI, CSTF3, DDX42, NDUFB3, NDUFV1, POLR2A, RPL7A, RPS10, SMAD4, SRM, THEM4, TRIAP1, UBE2J2

Column: MSB-16-e9682-s009.xlsx-Data-Unnamed_30
Caption: and Hallmark pathways (Fig 5D). Genes of the enriched pathways are listed in Dataset **EV8**  Dataset EV8  Click here for additional data file
Genes (14): C6, CDH1, CMPK1, COX4I1, CREB1, DDIT3, GGT6, KPNB1, NDUFB10, POLR1C, POM121, PRPF4, RPS4X, UQCR11

Column: MSB-16-e9682-s009.xlsx-Data-Unnamed_31
Caption: and Hallmark pathways (Fig 5D). Genes of the enriched pathways are listed in Dataset **EV8**  Dataset EV8  Click here for additional data file
Genes (14): AK3, COX6A1, COXFA4, CUL1, EPHA2, F5, IL2RG, MGST2, NDUFA9, POLB, RBM25, RPL12, UQCRHL, WAS

Column: MSB-16-e9682-s009.xlsx-Data-Unnamed_32
Caption: and Hallmark pathways (Fig 5D). Genes of the enriched pathways are listed in Dataset **EV8**  Dataset EV8  Click here for additional data file
Genes (14): COX6B1, ENTPD4, HDAC1, INSR, KLKB1, LSM4, NDUFA1, POLR2E, RAP2B, RPL14, RPS5, RRM1, TRIB3, UQCRH

Column: MSB-16-e9682-s009.xlsx-Data-Unnamed_33
Caption: and Hallmark pathways (Fig 5D). Genes of the enriched pathways are listed in Dataset **EV8**  Dataset EV8  Click here for additional data file
Genes (13): COX4I1, CSNK2A2, DPYS, GRB2, HSPA8, MRPL34, NDUFB5, NDUFB7, PMM1, POLR2C, PSMA7, RPL13A, SERPINC1

Column: MSB-16-e9682-s009.xlsx-Data-Unnamed_34
Caption: and Hallmark pathways (Fig 5D). Genes of the enriched pathways are listed in Dataset **EV8**  Dataset EV8  Click here for additional data file
Genes (13): C1S, COXFA4, MCM7, NDUFB1, NDUFB3, PCNA, POLR3H, PRPF18, PTPRJ, RPL27, RPL36, SDHB, UBE2D3

Column: MSB-16-e9682-s009.xlsx-Data-Unnamed_35
Caption: and Hallmark pathways (Fig 5D). Genes of the enriched pathways are listed in Dataset **EV8**  Dataset EV8  Click here for additional data file
Genes (14): CASP3, F13B, IP6K2, MET, PHB2, POLR1D, PPP3CA, PQBP1, RAC1, RPL41, SURF1, TOMM22, UQCRFS1, UQCRH

Column: MSB-16-e9682-s009.xlsx-Data-Unnamed_36
Caption: and Hallmark pathways (Fig 5D). Genes of the enriched pathways are listed in Dataset **EV8**  Dataset EV8  Click here for additional data file
Genes (14): COX7B, CTNNA3, ECHS1, NDUFB5, PARK7, PLG, POLR3GL, PRPF40A, RALGDS, RPL17, RPL6, RPS6KA3, TK2, UQCRH

Column: MSB-16-e9682-s009.xlsx-Data-Unnamed_37
Caption: and Hallmark pathways (Fig 5D). Genes of the enriched pathways are listed in Dataset **EV8**  Dataset EV8  Click here for additional data file
Genes (14): AP2M1, CTPS1, CYCS, ELL, FXN, HSPA4L, MASP1, NDUFB5, NDUFV3, PRPF19, RPL37A, RPS3, SDHB, VCL

Column: MSB-16-e9682-s009.xlsx-Data-Unnamed_38
Caption: and Hallmark pathways (Fig 5D). Genes of the enriched pathways are listed in Dataset **EV8**  Dataset EV8  Click here for additional data file
Genes (12): ATP6V0B, COX7A2, COX8A, EIF4E, F7, GPX4, PCNA, RPL32, SAT1, SDHB, SRSF5, UMPS

Column: MSB-16-e9682-s009.xlsx-Data-Unnamed_39
Caption: and Hallmark pathways (Fig 5D). Genes of the enriched pathways are listed in Dataset **EV8**  Dataset EV8  Click here for additional data file
Genes (12): CASP3, F10, NDUFB7, NDUFS6, NDUFV1, NINJ1, PRKAR2A, PRPF38A, RAE1, RPL22, RPS2, UPB1

Column: MSB-16-e9682-s009.xlsx-Data-Unnamed_40
Caption: and Hallmark pathways (Fig 5D). Genes of the enriched pathways are listed in Dataset **EV8**  Dataset EV8  Click here for additional data file
Genes (12): CALM2, CSNK2B, CYC1, DAD1, F2R, FBL, NDUFB10, RPL4, TCERG1, TIMM50, TSC22D1, UCKL1

Column: MSB-16-e9682-s009.xlsx-Data-Unnamed_41
Caption: and Hallmark pathways (Fig 5D). Genes of the enriched pathways are listed in Dataset **EV8**  Dataset EV8  Click here for additional data file
Genes (12): CDA, COX6A1, CYCS, HNRNPD, MBL2, NDUFB1, POLR2F, PTPN11, RPL39, SRSF1, STEAP3, UQCRQ

Column: MSB-16-e9682-s009.xlsx-Data-Unnamed_42
Caption: and Hallmark pathways (Fig 5D). Genes of the enriched pathways are listed in Dataset **EV8**  Dataset EV8  Click here for additional data file
Genes (12): C1QA, CDC5L, COX8A, GADD45A, GNL3, NDUFA1, NDUFA3, NT5C3A, PHB2, POLR2J, RPL35A, YWHAB

Column: MSB-16-e9682-s009.xlsx-Data-Unnamed_43
Caption: and Hallmark pathways (Fig 5D). Genes of the enriched pathways are listed in Dataset **EV8**  Dataset EV8  Click here for additional data file
Genes (12): ARF1, DUT, EP300, GLO1, NDUFB6, NDUFS6, RPL18A, SF3B3, SLC25A5, SLC35D1, TSG101, UQCRFS1

Column: MSB-16-e9682-s009.xlsx-Data-Unnamed_44
Caption: and Hallmark pathways (Fig 5D). Genes of the enriched pathways are listed in Dataset **EV8**  Dataset EV8  Click here for additional data file
Genes (12): COX7B, CYC1, GPX2, LSM3, MKNK2, NDUFB6, NDUFC1, POLR2E, POLR2J3, RPA2, RPL14, RPS11

Column: MSB-16-e9682-s009.xlsx-Data-Unnamed_45
Caption: and Hallmark pathways (Fig 5D). Genes of the enriched pathways are listed in Dataset **EV8**  Dataset EV8  Click here for additional data file
Genes (12): COX7A2, NDUFC1, NDUFS5, NOP16, PLK2, POLE, POLR2C, PPP2R1B, RBM17, RPL10, TAF12, UQCRQ

Column: MSB-16-e9682-s009.xlsx-Data-Unnamed_46
Caption: and Hallmark pathways (Fig 5D). Genes of the enriched pathways are listed in Dataset **EV8**  Dataset EV8  Click here for additional data file
Genes (12): NCBP1, NDUFA3, NDUFS5, NDUFV1, NT5E, PCNA, POLR2L, PPA1, RPL5, SRSF1, TMED2, TSC2

Column: MSB-16-e9682-s009.xlsx-Data-Unnamed_47
Caption: and Hallmark pathways (Fig 5D). Genes of the enriched pathways are listed in Dataset **EV8**  Dataset EV8  Click here for additional data file
Genes (12): ABAT, ACIN1, ATP6V1A, COX4I1, COX6A1, EGFR, GNAQ, NDUFA5, RPS8, RRM2B, SF3B3, USP11

Column: MSB-16-e9682-s009.xlsx-Data-Unnamed_48
Caption: and Hallmark pathways (Fig 5D). Genes of the enriched pathways are listed in Dataset **EV8**  Dataset EV8  Click here for additional data file
Genes (12): ALYREF, COXFA4, CTNNBL1, NDUFA1, NDUFA5, POLR3K, PRKAG1, RPL26, TNFRSF1A, TXNIP, UBE2J1, YWHAE

Column: MSB-16-e9682-s009.xlsx-Data-Unnamed_49
Caption: and Hallmark pathways (Fig 5D). Genes of the enriched pathways are listed in Dataset **EV8**  Dataset EV8  Click here for additional data file
Genes (11): AIFM1, CREB3L3, IRAK1, NDUFB6, POLR2A, RPL22, RPL31, SQSTM1, SRSF4, TYMP, UQCRC2

Column: MSB-16-e9682-s009.xlsx-Data-Unnamed_50
Caption: and Hallmark pathways (Fig 5D). Genes of the enriched pathways are listed in Dataset **EV8**  Dataset EV8  Click here for additional data file
Genes (11): CYC1, DDB1, HNRNPC, HSP90B1, HSPA9, NDUFB4, NDUFC1, POLR2K, RAD51C, RPS6, UQCRH

Column: MSB-16-e9682-s009.xlsx-Data-Unnamed_51
Caption: and Hallmark pathways (Fig 5D). Genes of the enriched pathways are listed in Dataset **EV8**  Dataset EV8  Click here for additional data file
Genes (11): AK3, ALYREF, COX4I1, MAPK8, NDUFB5, NDUFS5, PPP1R15A, PSMA2, RPS12, UCK2, UQCRB

Column: MSB-16-e9682-s009.xlsx-Data-Unnamed_52
Caption: and Hallmark pathways (Fig 5D). Genes of the enriched pathways are listed in Dataset **EV8**  Dataset EV8  Click here for additional data file
Genes (11): ACAA2, ATP6V1G1, GM2A, MRPL40, NCBP1, NDUFA5, PLA2G12A, RPL9, SDHB, SRSF3, UBA1

Column: MSB-16-e9682-s009.xlsx-Data-Unnamed_53
Caption: and Hallmark pathways (Fig 5D). Genes of the enriched pathways are listed in Dataset **EV8**  Dataset EV8  Click here for additional data file
Genes (11): CASP3, COPS5, FAU, GTF2B, MAPK1, NDUFA6, PPP3CB, RPS12, SNRNP70, SURF1, UBB

Column: MSB-16-e9682-s009.xlsx-Data-Unnamed_54
Caption: and Hallmark pathways (Fig 5D). Genes of the enriched pathways are listed in Dataset **EV8**  Dataset EV8  Click here for additional data file
Genes (11): AGO4, COX7A2L, CWC15, CYCS, FH, PIKFYVE, RPL8, RPS6, SDC1, SLC25A4, UQCRC2

Column: MSB-16-e9682-s009.xlsx-Data-Unnamed_55
Caption: and Hallmark pathways (Fig 5D). Genes of the enriched pathways are listed in Dataset **EV8**  Dataset EV8  Click here for additional data file
Genes (10): COX17, COX8A, DDIT3, MDH2, NAP1L1, NDUFB4, RAF1, RPL23, U2AF2, VDAC3

Column: MSB-16-e9682-s009.xlsx-Data-Unnamed_56
Caption: and Hallmark pathways (Fig 5D). Genes of the enriched pathways are listed in Dataset **EV8**  Dataset EV8  Click here for additional data file
Genes (11): COX5A, EEF1B2, IDH3G, NDUFS6, RBX1, RIPK1, RPL15, SNRPG, TSPYL2, UBE2L3, UQCRB

Column: MSB-16-e9682-s009.xlsx-Data-Unnamed_57
Caption: and Hallmark pathways (Fig 5D). Genes of the enriched pathways are listed in Dataset **EV8**  Dataset EV8  Click here for additional data file
Genes (10): ANKRA2, CAPN2, COXFA4, GTF2H5, HNRNPC, NDUFA6, POLR2B, SNRPC, TCIRG1, UBA52

Column: MSB-16-e9682-s009.xlsx-Data-Unnamed_58
Caption: and Hallmark pathways (Fig 5D). Genes of the enriched pathways are listed in Dataset **EV8**  Dataset EV8  Click here for additional data file
Genes (10): BTG1, CALM1, COX7A2L, CYC1, DLD, NUDT21, PTGES3, RPLP1, U2SURP, UQCRC1

Column: MSB-16-e9682-s009.xlsx-Data-Unnamed_59
Caption: and Hallmark pathways (Fig 5D). Genes of the enriched pathways are listed in Dataset **EV8**  Dataset EV8  Click here for additional data file
Genes (10): BDH2, COX5A, COX7C, DDIT4, NDUFA6, POLR1D, RPL23A, SMNDC1, SRSF3, UQCRQ

Column: MSB-16-e9682-s009.xlsx-Data-Unnamed_60
Caption: and Hallmark pathways (Fig 5D). Genes of the enriched pathways are listed in Dataset **EV8**  Dataset EV8  Click here for additional data file
Genes (10): ATP6AP1, COX7A2L, GPX4, GTF2A2, ISCU, NDUFA3, PPIA, RPS17, TRA2B, UQCRC1

Column: MSB-16-e9682-s009.xlsx-Data-Unnamed_61
Caption: and Hallmark pathways (Fig 5D). Genes of the enriched pathways are listed in Dataset **EV8**  Dataset EV8  Click here for additional data file
Genes (10): COX5A, COX7C, HNRNPA1L2, NDUFAB1, RPL11, SLC25A3, SLC25A5, TK2, TRIB3, UQCRH

Column: MSB-16-e9682-s009.xlsx-Data-Unnamed_62
Caption: and Hallmark pathways (Fig 5D). Genes of the enriched pathways are listed in Dataset **EV8**  Dataset EV8  Click here for additional data file
Genes (10): CTSD, DNALI1, NDUFAB1, NDUFB5, NDUFS4, RALA, RPS25, UBA2, UQCRC1, WBP11

Column: MSB-16-e9682-s009.xlsx-Data-Unnamed_63
Caption: and Hallmark pathways (Fig 5D). Genes of the enriched pathways are listed in Dataset **EV8**  Dataset EV8  Click here for additional data file
Genes (10): BCAP31, COX7C, GNAQ, NDUFS4, PABPC1, PERP, RBM8A, RPS13, SDHB, SDHD

Column: MSB-16-e9682-s009.xlsx-Data-Unnamed_64
Caption: and Hallmark pathways (Fig 5D). Genes of the enriched pathways are listed in Dataset **EV8**  Dataset EV8  Click here for additional data file
Genes (9): ATP6V1E1, CCT7, CYCS, HINT1, MPC2, NDUFAB1, NDUFB6, PRPF6, RPL19

Column: MSB-16-e9682-s009.xlsx-Data-Unnamed_65
Caption: and Hallmark pathways (Fig 5D). Genes of the enriched pathways are listed in Dataset **EV8**  Dataset EV8  Click here for additional data file
Genes (9): EXOSC7, HSD17B10, LSM8, MDM2, MRPL11, NDUFC1, RPS26, SDHA, SUPT4H1

Column: MSB-16-e9682-s009.xlsx-Data-Unnamed_66
Caption: and Hallmark pathways (Fig 5D). Genes of the enriched pathways are listed in Dataset **EV8**  Dataset EV8  Click here for additional data file
Genes (9): ADRM1, MTRR, NDUFS4, NDUFS5, NUPR1, ORC2, RPL38, SDHC, SLU7

Column: MSB-16-e9682-s009.xlsx-Data-Unnamed_67
Caption: and Hallmark pathways (Fig 5D). Genes of the enriched pathways are listed in Dataset **EV8**  Dataset EV8  Click here for additional data file
Genes (8): ABCE1, ATF6, COX8A, FBXW7, HNRNPA1, NDUFA5, NUDT9, RPS7

Column: MSB-16-e9682-s009.xlsx-Data-Unnamed_68
Caption: and Hallmark pathways (Fig 5D). Genes of the enriched pathways are listed in Dataset **EV8**  Dataset EV8  Click here for additional data file
Genes (7): ERCC5, NDUFS6, POLR2A, PPIE, RPS27A, RSL1D1, ZMAT3

Column: MSB-16-e9682-s009.xlsx-Data-Unnamed_69
Caption: and Hallmark pathways (Fig 5D). Genes of the enriched pathways are listed in Dataset **EV8**  Dataset EV8  Click here for additional data file
Genes (7): CD81, CYB5A, HSP90AB1, RPS4Y1, SNRPD3, UMPS, UQCRC2

Column: MSB-16-e9682-s009.xlsx-Data-Unnamed_70
Caption: and Hallmark pathways (Fig 5D). Genes of the enriched pathways are listed in Dataset **EV8**  Dataset EV8  Click here for additional data file
Genes (7): CYC1, DGKA, NDUFB4, PSMD1, RPS24, SRSF10, SRSF6

Column: MSB-16-e9682-s009.xlsx-Data-Unnamed_71
Caption: and Hallmark pathways (Fig 5D). Genes of the enriched pathways are listed in Dataset **EV8**  Dataset EV8  Click here for additional data file
Genes (6): RPS23, SNRPF, SSRP1, UQCRB, UQCRQ, VDAC3

Column: MSB-16-e9682-s009.xlsx-Data-Unnamed_72
Caption: and Hallmark pathways (Fig 5D). Genes of the enriched pathways are listed in Dataset **EV8**  Dataset EV8  Click here for additional data file
Genes (5): CHERP, NDUFA3, RPL37, SLC25A4, SNRPG

Column: MSB-16-e9682-s009.xlsx-Data-Unnamed_73
Caption: and Hallmark pathways (Fig 5D). Genes of the enriched pathways are listed in Dataset **EV8**  Dataset EV8  Click here for additional data file
Genes (5): PSMD8, RPL34, SLC25A5, SRSF6, VDAC3
